Paper: PMC9363526
Gene lists read by software from the paper's tables and supplementary files (Rummagene). Names were converted to human gene symbols, whatever the organism studied; row order is not kept.

Column: LARY-132-2194-s001.docx-0-Unnamed_3
Caption: protein (CCSP), Tubulin alpha 1A (TUBA1A), and Calmodulin 1 (CALM1) (see Supporting Information, Table **S1**)  Table S1. Primer sequences  Click here for additional data file
Genes (7): CALM1, KRT14, KRT5, MUC5AC, SCGB1A1, TP63, TUBA1A
